Source: Rummagene, which extracts columns of genes from supplementary tables. Genes are given as human symbols even where the study used another organism, and not in the table's order.

Genes (10): CD44, COL1A1, COL1A2, COL3A1, FN1, IGFBP3, LOX, POSTN, TIMP1, VEGFA
Column: JO2022-3909030.nxml--Gene_symbol
Caption: marker (TGFB1) were observably positively associated with the expression level of TIMP1 in GBM (**Table 4**)  Correlation analysis between TIMP1 and related genes and markers of immune cells in TIMERPurityPCD8ACD8BCD3DCD3ECD2CD19CD79 ACD86CSF1RCCL2CD68IL10NOS2IRF5PTGS2CD163VSIG4MS4A4ACEACAM8ITGAMCCR7KIR2DL1KIR2DL3KIR2DL4KIR3DL1KIR3DL2KIR3DL3KIR2DS4HLA-DPB1HLA-DQB1HLA-DRAHLA-DPA1STAT5BTGFB1

Genes (33): CCL2, CCR7, CD163, CD19, CD2, CD3D, CD3E, CD68, CD86, CD8A, CD8B, CEACAM8, CSF1R, HLA-DPA1, HLA-DPB1, HLA-DQB1, HLA-DRA, IL10, IRF5, ITGAM, KIR2DL1, KIR2DL3, KIR2DL4, KIR2DS4, KIR3DL1, KIR3DL2, KIR3DL3, MS4A4A, NOS2, PTGS2, STAT5B, TGFB1, VSIG4
Column: JO2022-3909030.nxml--Gene_markers

Paper: PMC9174005
